Source: Rummagene, which extracts columns of genes from supplementary tables. Genes are given as human symbols even where the study used another organism, and not in the table's order.

Genes (1436): AAGAB, AAR2, ABCD2, ABCF3, ABHD12B, ABHD15, ABHD17C, ABHD3, ABHD5, ABRAXAS1, ACADL, ACAN, ACAP1, ACAP3, ACAT2, ACBD5, ACOT13, ACOT7, ACOT9, ACR, ACSS2, ACTR3, ADAD2, ADAT1, ADAT3, ADCK1, ADM2, ADPRM, AFG2B, AGBL5, AGFG2, AGK, AGMAT, AGPAT4, AGPS, AICDA, AIDA, AIFM3, AK3, AKAP5, AKAP6, AKIRIN2, AKT1S1, AKTIP, ALG13, ALPK2, AMD1, AMER3, AMN, ANAPC16, ANKAR, ANKFY1, ANKRA2, ANKRD13B, ANKRD54, ANKS4B, ANTKMT, ANXA2, ANXA7, AOC1, AP1G2, AP1S3, APBA2, APBA3, API5, APLF, APOOL, AQR, ARFGAP2, ARFRP1, ARHGAP25, ARHGAP26, ARHGAP33, ARHGAP8, ARHGEF15, ARID2, ARL14EP, ARMC1, ARMC6, ARMC9, ARPC1B, ARPP19, ARRB2, ASB10, ASB16, ASB7, ASMTL, ASPHD1, ASPSCR1, ATF7, ATF7IP2, ATG10, ATG4B, ATOH8, ATP13A2, ATP23, ATP2C2, ATP4A, ATP6V1B2, ATP6V1C2, ATRIP, ATXN10, AVEN, AXDND1, AZIN2, BABAM2, BAG3, BAIAP2L2, BANF2, BANK1, BBS1, BBS4, BCAS1, BCDIN3D, BCKDHA, BCKDK, BCL10, BECN1, BEND3, BEND4, BEST2, BET1L, BFSP2, BLNK, BLZF1, BNIP1, BOD1, BORCS5, BORCS6, BRAP, BTBD1, BTBD17, BTBD2, BTF3L4, BUB3, CACNG8, CALB2, CALN1, CAMK1, CAMK1G, CAMKMT, CAPN3, CAPNS1, CAPSL, CAPZA2, CAPZB, CARM1, CARNMT1, CASC3, CAST, CATIP, CATSPER4, CATSPERT, CAV1, CAVIN1, CBR4, CCDC102B, CCDC13, CCDC159, CCDC174, CCDC22, CCDC25, CCDC27, CCDC28A, CCDC51, CCDC6, CCDC60, CCDC62, CCDC68, CCDC81, CCDC82, CCDC83, CCHCR1, CCNB1IP1, CCNG1, CCNI, CCNI2, CCNK, CCNP, CCT2, CCT4, CCT5, CD5, CD79A, CD79B, CDC14A, CDC23, CDC37L1, CDC40, CDC6, CDC7, CDCA7, CDCA7L, CDK12, CDK20, CEBPB, CENPV, CEP112, CEP131, CEP19, CEP41, CEP57, CEP68, CEP85, CETN2, CFAP126, CFAP184, CFAP20, CFAP263, CFAP52, CFAP73, CFAP77, CFL2, CFLAR, CHCHD5, CHEK1, CHERP, CHMP2A, CHMP4B, CHMP4C, CHRAC1, CHRDL2, CHRNA10, CHTF18, CHUK, CIITA, CIMIP4, CLEC3B, CLIC1, CLMN, CLRN2, CLRN3, CLXN, CLYBL, CNBD2, CNN1, CNN3, CNOT10, CNOT2, CNOT7, CNOT9, CNPPD1, CNR1, CNTF, COG2, COG6, COL16A1, COMMD1, COMMD4, COP1, COPA, COPB2, COPS4, COPZ2, COQ8A, CORIN, CORO1C, CPEB1, CPSF4, CPTP, CRACR2B, CRBN, CRIPT, CRYBA1, CRYZ, CSE1L, CSKMT, CSMD1, CSNK1A1, CSTF1, CTC1, CTCFL, CTDSP1, CTDSP2, CTIF, CTNNBIP1, CTPS2, CTXN3, CUBN, CUL1, CUL4B, CWF19L1, DAO, DAPP1, DAZAP2, DCAF13, DCAF15, DCAF8, DCAKD, DCST2, DCTPP1, DCUN1D4, DCUN1D5, DDIT3, DDN, DDX10, DDX11, DDX18, DDX21, DDX23, DDX25, DDX27, DDX31, DDX42, DDX47, DDX54, DDX6, DENND1A, DENND4C, DEPDC7, DHH, DHODH, DIRAS3, DIS3L2, DKC1, DLG2, DLX2, DMC1, DMRTB1, DNAAF10, DNAAF19, DNAAF4, DNAH1, DNAH2, DNAI7, DNAJB1, DNAJB13, DNAL4, DNM1, DOCK10, DOCK6, DOK1, DPCD, DPM1, DPP8, DQX1, DRC1, DRC10, DRC11, DRC3, DRC4, DRC5, DRC9, DRG2, DSCAML1, DTL, DTWD2, DTX2, DUSP12, DUSP18, DUSP26, DUSP8, DVL2, DXO, DYDC1, DYNC2LI1, DYNLT1, DYNLT5, EAF2, EAPP, ECHDC2, ECHDC3, ECPAS, ECSCR, EDC4, EDF1, EEF1AKMT3, EEF2, EEIG2, EFCAB5, EFCAB7, EFHC1, EIF1AD, EIF2AK1, EIF2B5, EIF3D, EIF4A3, EIF4E, EIF5A2, ELAC1, ELAVL2, ELAVL4, ELMOD3, ELOVL4, ELP2, ELP3, EMC2, EMC9, EML3, ENKD1, ENO1, ENO3, ENOPH1, ENOSF1, ENOX2, ENTPD8, ENTR1, ENTREP2, EPB41L4A, EPN3, EPS8, EPS8L1, EPS8L3, ERCC1, ERCC6L, ERCC6L2, ERF, ERICH5, ERMARD, ESRP1, ETFBKMT, EXOC3L1, EXOC5, EXOSC10, EXOSC9, EYA3, F3, FAIM, FAM114A1, FAM120B, FAM149A, FAM163A, FAM181B, FAM187B, FAM221A, FAM78A, FAM78B, FAM89A, FBXL16, FBXL22, FCHSD2, FDX2, FDXACB1, FEM1B, FEN1, FEZ2, FGF1, FGF12, FHAD1, FHIP2B, FHOD1, FIS1, FIZ1, FKBP6, FKBPL, FMR1, FNDC8, FNIP1, FOXI2, FOXI3, FOXJ1, FOXR1, FRMD8, FRMPD3, FSCN2, FSTL3, FTSJ3, FUBP3, FYRD1, FYTTD1, G0S2, GABARAP, GAL, GALT, GAPDHS, GAR1, GARIN5A, GATA2, GATA3, GATAD1, GCGR, GDAP1L1, GDI2, GEMIN4, GET3, GFUS, GGA3, GGPS1, GID8, GINS3, GIPC2, GJB5, GLIS1, GLIS3, GLOD4, GLRX3, GLT1D1, GMCL1, GMDS, GMNC, GMPR, GNAZ, GNG3, GNL2, GOLGA2, GOLGA5, GOLGA7, GOSR2, GPATCH11, GPD2, GPHN, GPI, GPKOW, GPRIN3, GRAMD2B, GRAP2, GRSF1, GRTP1, GRWD1, GSG1, GSTCD, GTF2B, GTF2E2, GTF3A, GTF3C5, GTPBP10, GTSF1, HACE1, HAS1, HBP1, HCFC1R1, HCN1, HDAC8, HEATR9, HECA, HEMK2, HERC4, HESX1, HGS, HHAT, HIBCH, HIF1A, HINT3, HMCES, HMG20B, HMGA1, HMGCS1, HMGN2, HNF1B, HNF4G, HNRNPAB, HOOK2, HOXD8, HPCAL4, HPN, HRAS, HSF1, HSF5, HSPA4L, HSPB7, HYDIN, IAH1, IARS1, ID3, IDH3B, IDH3G, IER5, IFI35, IFT27, IFT38, IFT52, IGSF22, IKZF5, IL17B, ILKAP, IMMT, IMP4, IMPA2, INHBE, INIP, INPP5A, INTS11, INTS9, IPO8, IQCB1, IQCE, IQCK, IRF6, ISCU, ITFG2, ITGAL, ITGB1BP2, ITIH4, ITK, ITPKB, IYD, IZUMO2, IZUMO4, JADE2, JARID2, JMJD4, JPT2, JUP, KAT5, KAT8, KBTBD13, KBTBD4, KCNC2, KCNG1, KCNH5, KCNJ15, KCNJ3, KCNMB2, KCTD10, KCTD13, KCTD14, KCTD2, KDM2A, KDM4C, KGD4, KHDRBS1, KHDRBS3, KHSRP, KIAA0753, KIFAP3, KIFC2, KL, KLC4, KLF4, KLHDC2, KLHDC4, KLHDC9, KLHL30, KLHL31, KLHL42, KPNA4, KPNA6, KPNB1, KRR1, KXD1, KYAT1, L1CAM, L2HGDH, LACC1, LACTBL1, LAG3, LAMC3, LAMTOR1, LANCL3, LARS1, LCMT1, LDB1, LDB2, LDHB, LDLRAP1, LENG1, LENG9, LETMD1, LGALS3, LGALS4, LHX2, LIG1, LIMA1, LIMD1, LIMD2, LIN7C, LLGL2, LMOD3, LNX1, LPP, LRIF1, LRRC23, LRRC27, LRRC41, LRRC69, LRRFIP2, LRRN4CL, LSM12, LSM14B, LTB4R, LXN, LYPD6B, LYPLAL1, LYRM2, LYSMD3, LZTS3, MAD1L1, MAD2L1BP, MALSU1, MALT1, MAP2K5, MAP3K3, MAP3K7CL, MAPK8IP1, MAPRE2, MARF1, MAST4, MAT2B, MATCAP2, MB21D2, MBD3, MBTD1, MDH1, MDH1B, MED10, MED15, MED17, MED25, MED26, MED6, MED7, MED8, MEI4, MEPCE, METAP1, METAP1D, METTL13, METTL18, METTL26, METTL8, MFAP5, MFF, MIB2, MIEN1, MIIP, MINDY4, MIS18A, MKRN1, MLF2, MLLT6, MLN, MLST8, MLXIPL, MMD2, MNAT1, MOGAT3, MORC2, MORF4L1, MORN5, MPP4, MPPED2, MPZ, MRE11, MRNIP, MRPL40, MRPL44, MRPS34, MRRF, MRTFA, MSL2, MSX1, MTERF4, MTFR1L, MTHFR, MTIF2, MTM1, MTMR10, MTMR14, MTPAP, MTRF1, MTUS2, MUC19, MUC5B, MYB, MYCBPAP, MYLK, MYLK2, MYO15A, MYO15B, MYOD1, MYOM3, N4BP1, NAA30, NAF1, NAIF1, NCBP3, NCS1, NDEL1, NDOR1, NDUFV3, NECAP1, NEK10, NEK11, NEK3, NEK4, NELFA, NELFB, NELFCD, NEMF, NEURL4, NEUROG1, NFATC2IP, NFKBIL1, NGDN, NGF, NHP2, NIFK, NIPAL1, NKIRAS2, NKRF, NKX3-2, NKX6-3, NMD3, NME1, NME7, NMI, NMRAL1, NMT2, NOC3L, NOL6, NOL9, NONO, NOP2, NOP53, NOS2, NOS3, NOSTRIN, NOXO1, NPEPPS, NPM1, NPM3, NPRL2, NPS, NR2C1, NR2E3, NR3C2, NRAS, NSL1, NSMCE2, NSMCE4A, NSUN4, NSUN7, NT5M, NTAQ1, NTHL1, NTRK1, NUB1, NUDCD1, NUDCD2, NUDT14, NUFIP1, NUMA1, NUP43, NUP54, NUP58, NUP62CL, NUP88, NUP93, NVL, OCIAD2, ODAD2, ODF2, OLIG1, ORC3, OSGEPL1, OTOF, OTOP2, OTUD3, OVCH2, P2RX6, PACRG, PACRGL, PAFAH1B1, PAFAH2, PAK1IP1, PALMD, PANK4, PAPOLG, PARP6, PARP9, PARVB, PATZ1, PCCB, PCGF5, PCIF1, PCP4, PCTP, PCYT2, PDAP1, PDCD2, PDCD5, PDE7A, PDIA2, PDK3, PDK4, PDS5A, PDSS2, PDXDC1, PDXP, PEBP1, PEF1, PELO, PER3, PEX7, PGAM1, PGAM5, PGF, PGM3, PGPEP1L, PHF23, PHKA1, PHLPP1, PHYHIPL, PHYKPL, PI16, PIAS1, PIAS2, PIBF1, PIGY, PIH1D1, PIK3C3, PIP4K2B, PKD2L1, PKNOX1, PLCXD2, PLEKHD1, PLLP, PLN, PLPPR2, PMF1, PMPCB, PMVK, PNOC, POLA2, POLR1C, POLR1D, POLR1E, POLR2B, POLR2D, POLR2G, POMP, POU4F2, PPARG, PPCDC, PPEF1, PPIL2, PPIL3, PPIL4, PPIP5K1, PPME1, PPP1CC, PPP1R11, PPP1R14C, PPP1R16A, PPP1R1A, PPP1R1C, PPP1R2, PPP1R3C, PPP1R3E, PPP1R42, PPP2CA, PPP3R1, PPP4R2, PPP6R2, PRDM4, PRDM5, PREP, PRG4, PRIM1, PRKACA, PRKAG2, PRKN, PRMT5, PROX1, PRPF31, PRPF38A, PRPH, PRR13, PRR14L, PRR36, PRR5L, PRRG2, PRSS12, PSMD11, PSMD3, PSME3, PSMG4, PSTK, PTAR1, PTGIR, PTK6, PTPN2, PTPRQ, PTPRR, PUM3, PWP2, PWWP2A, PXK, PXMP2, PYGM, QPRT, RAB13, RAB14, RAB15, RAB26, RAB27B, RAB35, RAB39A, RAB40B, RABEP2, RABGAP1, RAD23A, RAD23B, RAD51D, RAD52, RAD9A, RALA, RANBP1, RANGRF, RAP1A, RAP2B, RAPGEF4, RARA, RASEF, RASGRF1, RASGRP2, RAVER2, RBBP4, RBKS, RBL2, RBM43, RBM7, RBPJL, RBSN, RCC1, RCC1L, RCCD1, RCL1, REM2, RFC3, RFC5, RFNG, RFX2, RGS19, RHEB, RHOT1, RIBC1, RIC8A, RIC8B, RIDA, RIMBP2, RIN1, RITA1, RNASEH2A, RNASEH2B, RNF11, RNF114, RNF126, RNF138, RNF152, RNF180, RNF207, RNF220, RNF25, RNF41, RNF44, RNLS, RNMT, RNPEPL1, RP9, RPAP2, RPGRIP1, RPL12, RPL3, RPP14, RPP25L, RPP30, RPP38, RPS6KA4, RPSA, RRAGC, RRAS, RRAS2, RRP15, RRP36, RRP9, RSL24D1, RSPH1, RSU1, RTCB, RTF2, RUSC2, RUVBL1, RUVBL2, S100PBP, SAAL1, SACK1E, SAMM50, SAP18, SARNP, SAXO2, SCAF8, SCLY, SCNN1A, SCYL1, SDCBP2, SDE2, SDHAF2, SECISBP2L, SENP3, SENP8, SERBP1, SERINC4, SERPINB1, SET, SEZ6, SF1, SF3A1, SF3B2, SF3B6, SGCD, SGIP1, SGK2, SGSM2, SH3BP2, SH3BP5, SH3KBP1, SH3TC1, SH3YL1, SHQ1, SIAH1, SIAH2, SIMC1, SIPA1L3, SIRT1, SIRT2, SIRT4, SKAP1, SKIC2, SKIL, SKP1, SLC13A3, SLC13A5, SLC17A9, SLC19A3, SLC25A31, SLC25A48, SLC26A8, SLC30A3, SLC34A1, SLC35G1, SLC45A1, SLC5A10, SLC5A11, SLC5A2, SLC7A6OS, SLC7A7, SMAD9, SMARCA5, SMARCD2, SMG7, SMG9, SMIM12, SMTNL2, SMU1, SMYD3, SNIP1, SNRNP200, SNRPA, SNX1, SNX16, SNX30, SORBS1, SP2, SP4, SPACA9, SPAG8, SPATA16, SPATA2, SPATA2L, SPECC1L, SPEF1, SPMIP10, SPMIP8, SPNS3, SPRYD7, SPTSSB, SRFBP1, SRGAP3, SRM, SRP54, SRP68, SRP9, SRPK3, SSRP1, SSTR5, STAC3, STAM, STAMBPL1, STBD1, STING1, STIP1, STKLD1, STMN3, STMN4, STRA6, STRAP, STX1A, STX4, STX5, SUGCT, SULT2A1, SULT2B1, SUSD5, SVIP, SWAP70, SYK, SYNC, SYTL4, TAB2, TADA1, TADA2A, TAGAP, TALDO1, TAMM41, TAOK3, TBC1D22A, TBC1D30, TBC1D9, TBCB, TBCC, TBCE, TBCEL, TCEA1, TCEANC2, TCF21, TCP11L1, TDP1, TDP2, TDRD10, TDRD9, TDRKH, TENT2, TERF2, TEX10, TFAP4, TFB1M, TFIP11, TGM1, THAP12, THAP5, THAP7, THG1L, THOC3, THOC6, THOC7, THTPA, TIMELESS, TINF2, TMA16, TMC3, TMEM171, TMEM178A, TMEM184A, TMEM25, TMEM255A, TMEM42, TMEM65, TMEM72, TMPO, TMPRSS13, TMPRSS2, TNFRSF6B, TNIP3, TNK1, TNNI2, TNPO3, TP53INP2, TP63, TPI1, TPP2, TPPP3, TPRG1, TPRG1L, TPRKB, TPST1, TRABD, TRAPPC3, TRAPPC3L, TRIM13, TRIM16, TRIM42, TRIM72, TRIP10, TRIP4, TRMT44, TRMT5, TRMT61A, TRPM3, TRPM6, TRPM8, TRPS1, TSC22D2, TSEN34, TSLIG1, TSLIG3A, TSPAN15, TSPAN16, TSPEAR, TSR3, TSSK4, TSTD1, TTC16, TTC21B, TTC31, TTC4, TTC7B, TTF1, TTLL10, TTLL5, TTLL9, TUBD1, TUBGCP4, TUFT1, TULP3, TUSC1, TUSC2, TVP23A, TWNK, TXN2, TYMP, TYMS, UBA7, UBALD2, UBAP1, UBE2E1, UBE2F, UBE2K, UBE2N, UBE2Q1, UBE2U, UBE3D, UBFD1, UBQLN1, UBQLN4, UBTF, UBXN11, UCHL1, UCK2, UCMA, UFM1, UMAD1, UMPS, UNC13B, UNC45A, UNG, UPK1A, UPP2, UPRT, URI1, USB1, USF1, USP14, USP19, USP20, USP48, USP7, UTP23, UVRAG, UXT, VAMP3, VAPA, VAPB, VARS1, VARS2, VAT1, VAV3, VAX1, VBP1, VEGFB, VIPR2, VMA22, VPS26B, VPS26C, VPS29, VPS35, VPS37C, VPS51, VRK1, VRK3, VSIR, VSTM2B, VTA1, VTI1A, WARS2, WASF1, WBP11, WDR11, WDR12, WDR3, WDR31, WDR4, WDR41, WDR44, WDR45, WDR45B, WDR5, WDR70, WDR74, WDR75, WDR76, WDR93, WDTC1, WEE2, WRAP53, WRAP73, XAB2, XIRP2, XPNPEP1, XRN2, XYLB, YAE1, YARS1, YWHAE, ZBTB10, ZBTB24, ZBTB44, ZBTB9, ZC3H3, ZC3H7A, ZC3HC1, ZC4H2, ZDBF2, ZFAND1, ZFAT, ZFYVE21, ZFYVE9, ZMIZ2, ZMYND10, ZNF277, ZNF319, ZNF367, ZNF451, ZNF574, ZNF622, ZNF639, ZNF644, ZNF706, ZNF768, ZNHIT2, ZNHIT3, ZSWIM8, ZW10, ZWILCH, ZXDC, ZYG11B
Column: pgen.1009465.s005.xlsx-ZZC2_ZWC4_Combo-ZZf_Clust2_Unique

Genes (251): ABCC8, ADAD1, AMBN, ANAPC11, ANAPC5, ANKRD28, ANKRD31, ANKS1B, AP5M1, APTX, AQP11, ARG1, ARMC3, ASB15, ATE1, B3GAT2, BAZ2A, BBS12, BEST1, BEST4, BIRC7, CABLES1, CACUL1, CALM2, CAMSAP1, CAPS2, CCDC138, CCDC38, CCDC39, CCDC91, CCDC93, CCNA1, CCNO, CCNT2, CDH23, CDHR3, CDR2, CFAP221, CFAP53, CFAP57, CFAP69, CFAP74, CFB, CHRD, CKAP5, CLCN1, CLCN7, CLDN16, CNBD1, CNBP, CNOT3, CNOT8, COL11A2, COL21A1, COL28A1, COPRS, CROCC2, CRY1, CTF1, DBP, DDX43, DENND3, DGKQ, DHX34, DNAH12, DNMT1, DPT, DUSP14, DUSP19, DYNLT2, EFHB, EGR4, EOMES, EXPH5, FAM81A, FBXL4, FBXO15, FBXO43, FEM1C, FGFR1OP2, FHIP1A, FIGLA, FILIP1L, FLACC1, FNDC11, FUT9, FXR2, GABRA5, GCK, GCN1, GJC1, GNB1, GPR179, GPR65, GTF2A1L, HECTD2, HFM1, HHIP, HOMER1, HSBP1L1, HSF2BP, HUS1, ICA1L, IFFO1, IFNLR1, IFT122, IFT88, IZUMO1, JPH4, JUND, KANSL1, KCNJ10, KCNU1, KIF9, KIFBP, KLHL7, LARP1B, LDAH, LEKR1, LMNTD1, LOX, LZTFL1, MEIOSIN, MGAT4D, MID1IP1, MIOS, MLC1, MSRB3, MTA3, MYBPC2, MYO1H, MYOZ3, MYRFL, NAPRT, NBEAL2, NME5, NPFF, NR1D1, NRAP, NSF, NTN5, OCA2, OPN3, PAWR, PAXIP1, PCED1A, PCSK4, PDLIM3, PFKFB3, PGAM2, PGK1, PHF20, PI4K2B, PLEKHG4, PM20D1, POU6F1, PPP1R17, PPP1R36, PPP4R4, PRMT9, PRR29, PTF1A, PTGES3, PTPDC1, QRICH2, RAB37, RAD51AP2, RAD9B, RBM11, RCE1, REC114, REL, REV1, RFX6, RNF182, RNF8, RPAIN, RPS6KA2, RSPH9, RYR2, SBSPON, SCLT1, SCMH1, SCOC, SHMT2, SLA2, SLC25A35, SLC4A5, SLC5A7, SLC6A20, SLC6A5, SP9, SPAG6, SPATA22, SPATA31F1, SPI1, SPMAP2L, SPO11, SRRM4, STAG3, STRA8, STX11, STYXL1, SYCP1, SYN1, SYT1, TAF4, TASOR2, TBPL2, THADA, TMC1, TMC4, TMEM163, TMEM217, TMEM232, TRIM69, TRPA1, TSACC, TSGA10IP, TSNAX, TTC21A, TTC7A, TTLL12, TUBGCP5, UBE2J1, UBR7, UMODL1, UNC13D, URB2, USH2A, USP53, VSTM5, WASHC4, WDFY4, WDR35, WDR48, WDR64, WNT3, WRNIP1, WWP1, XRCC2, YBX2, YTHDF2, ZACN, ZBTB20, ZCCHC2, ZDHHC19, ZFP64, ZNF236, ZNF831, ZPBP
Column: pgen.1009465.s005.xlsx-ZZC2_ZWC4_Combo-Common_Genes

Paper: PMC8049264 (part 4 of 4)
